Paper: PMC8741241
Gene lists read by software from the paper's tables and supplementary files (Rummagene). Names were converted to human gene symbols, whatever the organism studied; row order is not kept.

Column: IENZ_37_2020773.nxml--HGNC
Caption: study pointed out 11 electrochemical potential-driven and 8 primary active membrane transporters (listed in **Table 1**)  Membrane transporters of bilirubin and its conjugates2–SLCO1A2SLCO1B2SLCO1B1SLCO1B3ABCB1ABCC1ABCC2ABCC3ABCC4ABCC5
Genes (9): ABCC5 SLCO1B1 ABCB1 ABCC1 ABCC3 SLCO1A2 SLCO1B3 ABCC2 ABCC4
